Source: Rummagene, which extracts columns of genes from supplementary tables. Genes are given as human symbols even where the study used another organism, and not in the table's order.

Genes (505): A2M AADAT AANAT ABCB1 ABCB11 ABCC8 ABCG2 ABHD5 ACAA2 ACACA ACACB ACADL ACADM ACADS ACAN ACAT1 ACOT12 ACOX1 ACP6 ACSL4 ACSL6 ACSM5 ADA ADCY2 ADCY3 ADCY5 ADCY9 ADH1A ADH1B ADH1C ADH6 ADHFE1 ADK ADRA2A AGRN AGT AGXT2 AHCY AHCYL2 AK5 AKAP5 AKR1B10 AKR1C2 AKR1C4 ALAS2 ALDH3B2 ALDH4A1 ALG3 AMN AMPD1 AMPD2 ANKRD1 ANPEP AOC2 AOC3 AOX1 APOA2 APOB APOC2 ARSH ARSL ASNS ASPA ATIC B3GNT4 B3GNT6 B3GNT7 B3GNT8 BAAT BBOX1 BGN BST1 CA1 CA12 CA14 CA2 CA4 CA5A CA7 CA9 CACNA1A CACNB2 CAD CAV1 CCT2 CCT3 CCT4 CCT6A CCT7 CD36 CD44 CDO1 CEL CES2 CHAT CHPF CHST5 CHST9 CHSY3 CKB CKMT1B CKMT2 COMT CP CPT1A CPT2 CROT CSPG4 CTPS1 CUBN DAO DCN DGAT2 DGKH DHCR7 DHRS9 DIO2 DIS3 DNMT1 DNMT3B DPM1 DPYD DTYMK ECI2 EHHADH EIF2S2 EIF2S3 EIF3B EIF4EBP1 EIF5A2 ELOVL4 ELOVL5 ENOPH1 ENPP1 ENPP2 ENPP6 ENTPD3 ENTPD5 ENTPD8 EPHX2 ETHE1 ETNK1 EXOSC2 EXOSC3 EXOSC4 EXOSC5 EXOSC7 EXOSC8 F2 F7 FABP1 FABP4 FADS1 FADS2 FAM153A FASN FFAR1 FFAR4 FMO2 FMO3 FMO4 FMO5 FPGS G6PC1 GAD1 GALK1 GALNT12 GALNT15 GALNT16 GALNT6 GART GBA3 GCG GCKR GCNT3 GCNT4 GFUS GGCT GGT6 GLA GLS2 GMPS GNA11 GNA15 GNAI1 GNAO1 GNG13 GNG2 GNG3 GNG4 GNG7 GNG8 GNGT1 GNMT GNPDA1 GPC2 GPC5 GPCPD1 GPD1L GPR119 GPT GPT2 GPX2 GPX3 GRHL1 GRP GRPEL2 GSTA1 GSTA2 GSTM1 GSTM2 GSTM5 GSTP1 GYG2 HAGHL HDC HK2 HMGCS2 HMMR HMOX1 HPGDS HPSE2 HS3ST3A1 HS3ST6 HS6ST2 HS6ST3 HSD17B10 HSD17B7 HSD3B2 HSPD1 IMPDH1 INHA INHBA INHBB INHBE ITPKA KCNB1 KCNJ11 KCNS3 KIFC3 LDHB LDHD LEP LHB LIPG LPCAT1 LPCAT3 LRAT LRP2 LYVE1 MAN1A1 MAOA MAOB MARCKS MAT1A ME1 MGAM MGAT4A MGAT4C MGAT5 MGLL MIF MIOX MLXIPL MOCS1 MOCS3 MTAP MTHFD1L MTHFD2 MTM1 MUC12 MUC16 MUC4 MUC5AC MUC6 MUCL1 NANP NAT1 NAT2 NEU4 NIT2 NME1 NME1-NME2 NOP56 NOS1 NOS3 NPR1 NQO1 NSDHL NUP107 NUP155 NUP205 NUP210 NUP37 NUP43 ODC1 OGN OMD OTC P4HA3 PABPC1 PAFAH1B3 PAFAH2 PAH PAICS PAPSS2 PCK1 PDE10A PDE1A PDE1B PDE1C PDE2A PDE3A PDE4C PDE4D PDE5A PDE6A PDE6G PDE7A PDE7B PDE8A PDE9A PDK4 PDP1 PEX11A PFDN2 PFDN4 PGM1 PHGDH PHKA1 PIGU PIK3C2G PIK3CG PIK3R5 PKM PLA2G10 PLA2G2A PLA2G2C PLA2G2D PLA2G3 PLA2G4B PLA2G4E PLA2G5 PLAAT3 PLCB4 PLCD1 PLCD3 PLCD4 PLCE1 PLCG1 PLCG2 PLD1 PLD4 PLIN1 PNLIPRP2 PNPLA3 PNPT1 POLA1 POLA2 POLD1 POLD2 POLE2 POLR1A POLR1B POLR1C POLR1D POLR3G POLR3K PPARGC1A PPARGC1B PPAT PRDX6 PRELP PRIM1 PRKAA2 PRKACB PRKAR2B PROZ PRPS1 PSAT1 PSMA7 PSMA8 PSMD14 PSPH PTGDS PTGIS PTGS1 PYCR1 PYGM QPRT QTGAL RAE1 RAP1A RDH12 RDH16 RDH5 RETSAT RPEL1 RPL12 RPL36A RPL8 RPN2 RPS15 RPS2 RPS21 RPS5 RRM2 SCARB1 SCLY SEMA6D SHMT2 SI SLC10A2 SLC16A4 SLC16A8 SLC19A2 SLC22A2 SLC22A3 SLC23A1 SLC25A15 SLC25A2 SLC25A20 SLC25A32 SLC27A5 SLC2A1 SLC2A4 SLC2A5 SLC44A4 SLC46A1 SLC5A6 SLC9A1 SLCO1A2 SLCO1B1 SLCO1B3 SMOX SMPD1 SMPD3 SNAP25 SNRPB SNRPD2 SNRPF SORD SPHK1 SQLE SRD5A2 SRM ST3GAL2 ST6GALNAC3 ST8SIA3 STAB2 STX1A STXBP1 SUCLG2 SULT1A1 SULT1A2 SULT2B1 SYT5 TAT TBXAS1 TDO2 TEAD4 TGS1 TH TIMM50 TIMM8A TK1 TKT TM7SF2 TPH1 TPO TREH TRIB3 TRMT11 TSHB TST TUBA1A TUBB3 TUBB4A TUBB6 TUSC3 TYRP1 UCKL1 UGDH UGGT2 UGP2 UGT1A1 UGT1A10 UGT1A3 UGT1A4 UGT1A5 UGT1A6 UGT1A8 UGT1A9 UGT2A3 UGT2B11 UGT2B15 UGT2B17 UPF3B URAD UROC1 UST VAMP2 VCAN WDR77 XDH
Column: CAM4-12-5994-s001.xlsx-Diff_metabolism_genes-Gene
Caption: metabolism‐related lncRNAs were generated by the R package “corrplot” (Figure 2A, B, and Table **S2**)  Table S2  Click here for additional data file

Genes (313): A2M ABHD5 ACAA2 ACACA ACACB ACADM ACADS ACAT1 ACOX1 ACP6 ACSL4 ACSL6 ADCY3 ADCY5 ADCY9 ADH1B ADH1C ADK AGT AHCY AHCYL2 AKAP5 AKR1B10 ALDH3B2 ALDH4A1 ALG3 AMN AMPD2 AOC3 AOX1 ARSL ASNS ATIC B3GNT6 B3GNT7 B3GNT8 BGN CA1 CA12 CA2 CA4 CACNB2 CAD CAV1 CCT2 CCT3 CCT4 CCT6A CCT7 CD36 CD44 CEL CES2 CHPF CKMT1B CKMT2 COMT CPT2 CROT CSPG4 CTPS1 DCN DGAT2 DGKH DHRS9 DIO2 DIS3 DNMT1 DNMT3B DPM1 DPYD DTYMK EHHADH EIF2S2 EIF2S3 EIF3B EIF4EBP1 EIF5A2 ENOPH1 ENPP1 ENTPD5 EPHX2 ETHE1 ETNK1 EXOSC2 EXOSC3 EXOSC4 EXOSC5 EXOSC7 EXOSC8 FABP1 FASN FFAR4 FMO4 FPGS GALK1 GALNT15 GALNT6 GART GBA3 GCG GCNT3 GFUS GGCT GMPS GNA11 GNA15 GNAI1 GNAO1 GNG2 GNG4 GNG8 GNPDA1 GPC2 GPCPD1 GPD1L GPX2 GRHL1 GRP GRPEL2 GSTM2 GSTP1 GYG2 HAGHL HK2 HMGCS2 HMOX1 HPGDS HS6ST2 HSD17B10 HSD17B7 HSD3B2 HSPD1 IMPDH1 INHBA INHBB ITPKA KIFC3 LDHB LIPG LPCAT1 LPCAT3 LYVE1 MAN1A1 MAOB MARCKS MGAT4A MGAT5 MGLL MIF MLXIPL MOCS1 MOCS3 MTAP MTHFD1L MTHFD2 MTM1 MUC12 MUC4 MUC5AC MUC6 NANP NAT1 NAT2 NIT2 NME1 NOP56 NPR1 NUP107 NUP155 NUP205 NUP37 NUP43 ODC1 OGN OMD P4HA3 PABPC1 PAFAH1B3 PAFAH2 PAH PAICS PAPSS2 PDE1A PDE2A PDE3A PDE4D PDE5A PDE7A PDE8A PDK4 PDP1 PEX11A PFDN2 PFDN4 PIGU PIK3CG PIK3R5 PKM PLA2G10 PLA2G2A PLA2G2D PLA2G3 PLAAT3 PLCB4 PLCD1 PLCD3 PLCD4 PLCE1 PLCG1 PLCG2 PLD1 PNLIPRP2 PNPT1 POLA1 POLA2 POLD1 POLD2 POLE2 POLR1A POLR1B POLR1C POLR1D POLR3G POLR3K PPARGC1A PPARGC1B PPAT PRELP PRIM1 PRKACB PRKAR2B PRPS1 PSAT1 PSMA7 PSMD14 PSPH PTGDS PTGIS PTGS1 PYCR1 QPRT QTGAL RAE1 RAP1A RETSAT RPL12 RPL36A RPL8 RPN2 RPS15 RPS2 RPS21 RPS5 RRM2 SCARB1 SEMA6D SHMT2 SLC16A4 SLC19A2 SLC22A3 SLC25A15 SLC25A20 SLC25A32 SLC27A5 SLC2A1 SLC2A4 SLC2A5 SLC44A4 SLC46A1 SLC5A6 SLC9A1 SLCO1B3 SMPD1 SMPD3 SNRPB SNRPD2 SNRPF SPHK1 SQLE SRM STXBP1 SUCLG2 SULT1A1 SULT1A2 SULT2B1 TGS1 TIMM50 TIMM8A TK1 TKT TM7SF2 TREH TRMT11 TST TUBA1A TUBB3 TUBB6 TUSC3 UCKL1 UGDH UGGT2 UGP2 UGT1A10 UGT2B15 UGT2B17 UPF3B URAD UST VAMP2 VCAN WDR77 XDH
Column: CAM4-12-5994-s001.xlsx-Metagene_and_lncRNA_Corr-Metabolism_Gene
Caption: metabolism‐related lncRNAs were generated by the R package “corrplot” (Figure 2A, B, and Table **S2**)  Table S2  Click here for additional data file

Paper: PMC10028123
